Paper: PMC11908294
Gene lists read by software from the paper's tables and supplementary files (Rummagene). Names were converted to human gene symbols, whatever the organism studied; row order is not kept.

Column: media-1.docx-12-Supplementary_Table_8_Healthy_participant_responses_to_functional_MRI_and_EEG_assessments
Genes (11): SUPT20H C2 C5 C4A C6 C3 PLAC8 C9 C12orf57 ID1 C7
